Paper: PMC3480705
Source: Rummagene, which extracts columns of genes from supplementary tables. Genes are given as human symbols even where the study used another organism, and not in the table's order.

Column: TORMJ-6-89.nxml--Gene_Symbol
Caption: **2**  Primers for Quantitative Real-Time PCR (qPCR)PPIAExon 4MMP9Exon 2MMP2Intron-exon 2-3TNFICAM-1
Genes (5): ICAM1 MMP2 MMP9 PPIA TNF
